Paper: PMC8964941
Gene lists read by software from the paper's tables and supplementary files (Rummagene). Names were converted to human gene symbols, whatever the organism studied; row order is not kept.

Column: Table_1.XLSX-sheet1-Unnamed_6
Caption: at the chromosome level (P = 8.69E−08) that were potentially affecting beak length trait (**Supplementary Table S1**)  Summary of all detected significant SNP loci that associated with beak length trait. The red backgroud showed the SNPs above the genome-wide level  Click here for additional data file
Genes (10): LGI2 ANAPC4 TBC1D14 SEPSECS TAPT1 BOD1L1 CCDC149 DHX15 ZCCHC4 NCAPG
